Paper: PMC4310925
Gene lists read by software from the paper's tables and supplementary files (Rummagene). Names were converted to human gene symbols, whatever the organism studied; row order is not kept.

Column: pi-12-81.pdf-8-Unnamed_7
Genes (6): PKM, DPYSL3, P4HB, TGFB3, UBE2K, PLS3
